Paper: PMC7098911
Source: Rummagene, which extracts columns of genes from supplementary tables. Genes are given as human symbols even where the study used another organism, and not in the table's order.

Column: fcell-08-00182.nxml--Targets
Genes (7): HIPK1, PDCD4, PPARA, PTEN, SIRT1, TIMP3, TRAF6
